Paper: PMC7334812
Gene lists read by software from the paper's tables and supplementary files (Rummagene). Names were converted to human gene symbols, whatever the organism studied; row order is not kept.

Column: main.nxml--Protein; mmc1.docx-5-Protein
Caption: to identify single nucleotide polymorphisms (SNPs) in the protein-encoding regions of the target genes (**Table 1**)  Circulating proteins with cis-pQTLsCLEC3BHRGC1RGCCFHAGTF9F12C4ALRG1C6AHSGFGL1HP
Genes (14): HP, AGT, GC, AHSG, FGL1, F9, CLEC3B, HRG, LRG1, C4A, C6, CFH, C1R, F12

Column: mmc2.xlsx-All_binders_n_1483-Gene_name
Genes (841): TIMP3, FLRT1, ING1, SHBG, FSTL1, CCL23, FAS, IL24, LIFR, CAMKK1, SULF1, FLT4, MAPK14, NRP2, LBP, CD5, FLI1, ACAN, ITGAV, KLK5, BLVRB, MMP1, RNF40, F8, CSF1R, IGFBP4, CFD, KDR, CD84, LTBP4, TGFB1, FGF19, IL6ST, IGFBP5, HINT1, ERP29, PPM1F, SELP, IL6, IL10RA, TP53, CFHR5, SERPINA4, NPPB, PI3, HCAR1, HAPLN1, SPOCK2, PLA2G10, GANAB, MAPK12, PROZ, SAPCD2, ILF3, IL12A, FOXS1, IFNG, LAMP1, CDT1, HOOK2, PAK3, ESAM, IL12B, CYSLTR2, OSBP, APOL1, CD109, KCND2, COG3, RETN, LSAMP, APMAP, LILRB4, SRC, MRC1, APOM, CRISP3, DLL1, NLRP3, FGF21, ITGA5, PIM1, RARRES2, PCDH17, TIMELESS, SUCLA2, USHBP1, POSTN, GCKR, NUP153, MMP7, GM2A, CD27, PDCD6IP, F12, CCL2, GPX8, F11R, INO80E, HSP90AB1, PDK3, MDH1, HJV, TMEM79, ADA, FCN2, CX3CL1, FETUB, LACC1, AXIN1, RSPO3, ICAM2, WNK3, MMP13, EFEMP1, ETFB, SH2D1A, CD200, THBS1, CLIC1, GSTO1, IBSP, EIF5, SELE, NOL9, SERPINE2, CTTN, APOE, CD38, LRG1, ANG, IL10RB, TFF1, MYD88, KDM5C, NRCAM, PCSK9, BPIFA1, ANGPT1, SMIM21, CP, LPA, IGF2, CSF1, JPT2, CLDN8, CTSL, HSPA1A, PRL, AFM, TOLLIP, GPI, IL27, AGT, FABP5, GPT, GSTP1, COL1A2, ABL1, TGFA, IGFBP6, TMEM164, CD244, HGFAC, MMRN2, ENG, KLK11, KITLG, PROS1, KLKB1, CCR10, FAM107B, ACO1, GHRL, SH3GLB1, ITGAM, SULT1C3, OR4D5, EFCAB3, MDM2, LCN2, CTLA4, CCL28, FCER2, HHIP, PGLYRP2, TP73, OAS1, CPE, PHC3, SLC26A6, SLC22A2, F10, ADAM11, FCGBP, CSF3, CD80, EPB41, SEMA6A, ESM1, SERPINA1, CCL21, ALPL, DLX4, CNTN1, FGG, ICAM1, QSOX1, CCBE1, PRKCB, FGFR4, VEGFA, CKAP2, TRIM33, CNTF, SIGLEC11, RGN, DSC3, CENPE, SIGLEC1, S100A9, IL20RA, NOTCH2, SERPINA10, CLEC11A, PDK4, HAX1, ANO2, PEBP1, IL15RA, STC1, BCAT1, SERPINC1, LRP1, YWHAB, LRP8, ECM1, VWF, SNCG, CXCL9, BSDC1, CCK, PARD6A, PTPRR, CHST8, C1QB, EFNB2, C5, ADAMTS1, USP26, APOBR, LTA4H, SHLD1, LAYN, F2, LAMC2, SPARCL1, MAPK3, CCR5, APOH, TFF3, MAPKAPK5, MYH7B, JAK2, ADAM12, CCL16, CTF1, TPP1, CFB, PRND, RPUSD3, USF1, SLC3A2, ACP5, AGRP, GP6, MIA, CFH, PRKCQ, COL21A1, TEX9, CCN6, FGFR1OP2, MYBPC1, CEP162, GSN, IGFBP3, F2R, THBS4, MYCT1, ACTN1, RASGRP2, ARPC2, ATE1, SEC24C, FGL1, GC, BPGM, IGF1, JAML, EPCAM, SYNCRIP, ITGA6, S100A12, MTHFD1L, TRH, ARG1, RET, PGLYRP1, GAP43, TNFRSF11B, CD47, C1QA, GRN, SERPINA5, PGF, LEPR, CPN2, CAT, RBP4, C4BPB, DCTPP1, SLC12A3, AKT1, INHBC, PCDH12, FGD5, GPX1, TNFRSF1B, MMP10, KIT, NR6A1, IL1A, RPN1, PROC, PDGFRB, GMDS, ERBB2, BDH2, TIPIN, KCNT2, CHIT1, FERMT3, TTLL5, RAB3GAP1, ULBP3, CAST, FLNA, HSPD1, PLAT, TNMD, IGF2R, TIMP2, HIVEP1, TFPI, ADAMTS15, LCMT1, CD14, CDKN1A, BCL6, CNTN5, TNFRSF6B, PSAP, RNASE3, C3, RAN, KRT1, ASIC4, NID1, GLIPR2, CD5L, GPR176, MAPKAPK2, ST13, APOA4, IL6R, APOL6, MAPK9, PROK2, TNF, LYVE1, LAMA4, CCL19, STAMBP, MDH1B, RXFP1, THBS2, TBK1, PDGFA, ITGB3, NTF3, ERAP1, TPI1, ARCN1, ESD, PPP1R16B, MAPK11, SERPINA6, IL33R, FGFR3, SORL1, TF, CD209, CLNK, BCAR3, GFAP, LTF, CADM3, MDH2, CAPZB, MMP12, IL7, RELT, NOTCH4, ZNF577, GDNF, PTX3, TNFSF8, APCS, REC8, ARSJ, IL17RB, GAPDH, ARID5B, PFN1, TNFSF13B, TSKS, AMFR, CHL1, GOT1, SSH1, GAL, CD22, TNFSF13, PRKCA, SLC7A11, CXCL8, APOD, ELANE, FGF23, SDAD1, ETHE1, PRSS8, GLI1, CD274, CCL7, ANGPT2, SPINT2, IL5, MUC16, TRIP10, ZCCHC3, AHSG, TSC1, SLU7, NEFH, BCL2, IRF8, POLA2, RNH1, EPHA2, NEFL, C9orf72, ITGB2, PTPN11, F9, STN1, GPNMB, TEC, EPHA1, LYPD3, IL2RB, PPBP, EIF5A, HMOX2, F11, C19orf47, CXCL13, SELPLG, LCORL, OIT3, C7, RBBP8NL, GNA12, CA4, TMPRSS15, DKK3, DOCK6, EHMT2, SERPINF2, DHRS12, CD36, HSPA12B, EGR3, FGB, NOTCH1, EFEMP2, AR, CEBPB, PLPP1, PIK3CG, LTB4R, RPSA, NUDCD3, IGF1R, HADHB, SNX18, CUL7, SERPINE1, DUS2, HSPA8, CD200R1, CHI3L1, KLK4, ITGB1BP2, CFP, SLAMF1, DPT, ROPN1L, HOXA9, ANK2, FN1, IL20, MATN3, CCL8, FBLN1, ALDH9A1, ATP5F1B, MNMIP1, FGF5, PAEP, GRAP2, C6, CRP, CHAT, PDGFB, ANXA2, APOA1, MMP8, HHLA2, PON3, MAMSTR, XIAP, TSLP, MAML3, ANGPTL3, C8B, TMC1, PIGF, E2F7, F5, BIN2, MOV10L1, HPX, TGFBR2, F3, STIP1, TNNT3, NENF, HOXD10, CAPZA1, ACLY, HTR1B, CASP2, ALB, FASLG, CDH15, LYSMD2, NKD2, TGFBR3, PGLS, C8A, NTRK3, S100A1, F7, SLFNL1, DAPK1, CALR, ALDH5A1, AQP4, CFI, CPNE1, HK2, MRS2, SOD3, HK1, IRF2BPL, ENPP7, IL12RB1, NRXN1, CLCN3, MMP14, ADGRF5, HP, OSM, SERPINF1, ERBB3, CLEC3B, BCL2L1, GDF15, GABBR1, C4BPA, NRTN, CRH, FOLR1, RASD2, ITGA2B, IL10, SUMO3, CAMK2B, SERPIND1, BMPR1A, CCNB1, ACE2, IL13, TEK, NRP1, EXOC6B, TNFRSF9, PDZD2, LY86, PGC, CCR9, EGF, CALD1, HBEGF, NHSL2, SHKBP1, HSD17B6, C18orf63, TTC22, ROCK1, COL6A1, HEPH, RPS3, SF3A3, CXCL16, BLOC1S6, IGFBP1, MTOR, UBAC1, PES1, HSPB3, ARL13A, LCP1, BSG, ICAM3, SPON1, EPB41L2, FGA, IFNAR1, MBD5, VCL, SELL, JUN, TNFRSF8, CPB2, CDH5, DSG1, SPDEF, ITGA3, MCM2, ZC3H8, NOTCH3, IL33, RTN4R, A2M, OLR1, NPY, VCAM1, CA2, DPP9, FABP1, PDPK1, FGF9, A1BG, LDLRAD4, MMP3, S100A6, DNAJB1, WIF1, C1R, PF4, LAMA1, IL4, APOB, DUSP3, CNDP2, PLAU, HGF, HABP2, C9, ADM, IL16, CHSY3, CETN3, MASP2, BST1, ADAMTS13, MUC1, ERCC4, PLG, RHOF, CACNA1E, NOXRED1, KLK6, FSIP1, AMBP, AKR1A1, MYL3, CERT1, HIBADH, C4B, IL2RA, MMP9, RASA1, CAMK1, EIF4B, FURIN, SNCAIP, PRSS22, LYZ, AMIGO2, CYP2B6, IGFBP2, FGF17, MBL2, PGM1, ANGPTL4, FLT1, IGFALS, LCAT, ACAD9, PTK6, JAG2, MYC, ODAD3, DNTTIP2, AIF1, MEOX2, F13B, ADGRG4, TKT, EFNB1, FLT3LG, DAPK2, IL22RA1, IFI35, BTC, C4A, IL17A, ETFA, SIRT2, KLK3, CNDP1, CCL15, NID2, SHROOM4, ZNRF3, CD6, TNFRSF4, NOTO, MYBL1, MPO, CDH1, CLU, HRG, FANCD2, HRNR, KRT77, CXCL10, SERPING1, TCN1, SERPINA3, STX2, PIK3CB, CENATAC, GATA3, CST3, DCTN2, CD40LG, AGER, ACOX2, NGF, MACF1, CDH2, CTSC, GOLM2, UCHL3, LEP, TLN1, GDF9, AFP, COL18A1, BMPR2, CD83, NNMT, ADGRB3, PARK7, KNG1, MAP2K1, ACTB, THPO, ADM5, PECAM1, EIF3B, CASP8AP2, GPX3, FSAF1, IL1RAPL2, SRFBP1, LCT, TNFRSF10D, MYO3A, CADM1, CD163, CCL5, MRGPRE, C8G, ODAD1, SLC45A3, ANKRD35, NOB1, HNRNPA2B1, DDR2, C2, ETS1, FCN3, VEGFC, ITGB7, SEZ6L2, C2CD3, IFT38, GNLY, IPCEF1, SPINT1, CD34, GART, FGFR1, KLRK1, EPS8L1

Column: mmc2.xlsx-All_binders_n_1483-ENSG
Genes (801): HRNR, JAK2, IL6, ADAMTS1, NID1, LCORL, S100A12, ACO1, ADGRG4, TPI1, CD80, CHL1, PLG, OAS1, VEGFC, MMP1, GHRL, CFH, CD84, HTR1B, IL22RA1, C9orf72, PRSS8, C7, GSTO1, SLC12A3, MMP8, MYCT1, FGF23, PI3, HINT1, RNASE3, IGFBP2, MTOR, TSLP, CCL19, CDH1, CCL8, CXCL8, LAYN, A2M, MYH7B, DCTPP1, ADGRF5, CXCL10, GANAB, LCT, HSD17B6, CPB2, MMP9, PPBP, CA4, AGT, GC, HIBADH, JUN, C1R, TEC, ICAM1, LTF, ERAP1, LRG1, CD163, PGM1, NHSL2, ACP5, MMP7, EPHA2, NRCAM, NOB1, IRF8, SPINT2, IL5, FGL1, AR, EFEMP1, FGA, PSAP, ANK2, PDPK1, TSC1, GAP43, MDH2, GOT1, THBS4, FETUB, AQP4, ITGB3, CCR5, SLAMF1, ARSJ, FSIP1, COL6A1, CPN2, LEP, LTA4H, VEGFA, CNTF, AXIN1, XIAP, CADM3, HOXA9, GRAP2, CD244, MAPK9, ENPP7, SLC3A2, EGF, DKK3, DUSP3, KLK3, TNFRSF4, ROPN1L, HRG, RET, CD47, BCL2, CTF1, SHKBP1, CD83, CCK, HP, TOLLIP, CNTN5, CLNK, ITGB1BP2, SUMO3, SLC22A2, HOXD10, FAM107B, PIM1, TMC1, ZNRF3, CEP162, HNRNPA2B1, CHIT1, GPNMB, PECAM1, ADM5, PAEP, PON3, TEX9, GM2A, GCKR, CYSLTR2, KNG1, BCL6, CPNE1, ARCN1, FGFR4, HAX1, DOCK6, CD38, AGRP, ITGA2B, TGFA, CAMKK1, MYBL1, NRXN1, CD36, CHAT, HAPLN1, CD14, TTC22, PGLS, CD22, ITGB2, ALB, MRS2, SPOCK2, MBD5, CETN3, CDH15, GPR176, QSOX1, ZNF577, APOB, PPM1F, SELE, STX2, CX3CL1, MYD88, FANCD2, ZCCHC3, TBK1, ANKRD35, FABP1, MMP14, KRT1, SEMA6A, FOXS1, CAT, CEBPB, IL20RA, THBS1, ERBB2, C1QB, RAB3GAP1, FLI1, TFF1, BLVRB, NTF3, FCN3, FLNA, DLX4, HHIP, SERPINA4, EPS8L1, PROC, FLT1, FASLG, LACC1, S100A1, ITGB7, ACLY, PIK3CB, DAPK2, KLK6, KLK4, ACTB, CSF3, IL16, IL4, MRGPRE, ECM1, NOTCH1, GDF15, LY86, LYPD3, IPCEF1, GNA12, LIFR, HEPH, FCN2, FSTL1, ING1, CAST, ACTN1, SIGLEC1, TIMELESS, DPP9, HHLA2, F5, IL7, ETFB, PGLYRP2, CENPE, SEC24C, OSM, ILF3, DDR2, APOL1, IFNAR1, FSAF1, ADGRB3, KCND2, FGF21, TTLL5, F3, NGF, FGF9, CDT1, TNFRSF1B, S100A6, ADAM11, BMPR2, F12, LAMC2, MASP2, GDF9, MIA, RBP4, PLAU, FGFR1, SERPINC1, TNFRSF8, SH2D1A, MYC, ALDH9A1, IGFALS, FLT3LG, ETS1, IFI35, MDH1B, SELPLG, NR6A1, F8, LTBP4, ICAM3, HGF, PCDH17, ITGAV, PGC, CLEC3B, SHLD1, NUDCD3, TP73, GLIPR2, GLI1, C1QA, ADAM12, ESD, MAPK14, FGF5, NEFL, HSP90AB1, C3, IL33, GMDS, SSH1, APOH, OLR1, PPP1R16B, LCAT, IGFBP5, SDAD1, SYNCRIP, PF4, SLC26A6, PRKCB, NEFH, F9, CCN6, ODAD3, KLK11, ITGA5, CCN3, GPX1, SNCG, PARD6A, FGFR3, APOA4, MRC1, CASP2, TFF3, FABP5, AKR1A1, LAMA4, IL2RA, RPN1, EXOC6B, PIGF, MUC1, APMAP, SAPCD2, LDLRAD4, IBSP, TRIP10, FOLR1, MPO, PROK2, CASP8AP2, IL20, SNX18, MEOX2, NLRP3, THBS2, IL6ST, RPS3, DPT, WNK3, HADHB, TNFSF13B, ESAM, TP53, CHSY3, SRFBP1, SERPINE2, RTN4R, ST13, MYBPC1, EPCAM, MCM2, CNDP1, NOXRED1, PDK3, PRL, RASGRP2, ADAMTS15, PFN1, GFAP, HBEGF, ROCK1, TEK, MAMSTR, MDM2, MAPKAPK2, MACF1, AFP, PGLYRP1, ANGPT2, CAPZB, EIF5, FLT4, LAMA1, MATN3, MYO3A, CRP, BSG, VCL, NUP153, RAN, MMP3, EGR3, CTLA4, SELP, ESM1, F7, THPO, TMEM79, EFNB2, IGF2R, TIPIN, SERPIND1, ANGPT1, FN1, BPIFA1, BIN2, ERCC4, F2R, IGF2, PRKCQ, TNFRSF6B, CTSL, CERT1, IGF1R, KIT, PDGFRB, SLC7A11, ANO2, DSG1, AKT1, NOTO, BTC, C5, YWHAB, IL10RA, ACAN, RGN, CHST8, TKT, ERBB3, DHRS12, CRH, USP26, KLRK1, ANGPTL4, CFI, SOD3, TIMP3, CCL28, USHBP1, LYSMD2, SPDEF, LCN2, CLEC11A, RELT, SUCLA2, PEBP1, CDH5, LPA, FURIN, CRISP3, CCR10, ALDH5A1, LYZ, FGFR1OP2, IL33R, RPUSD3, LRP1, TNFSF8, JAML, SPARCL1, ARL13A, CTSC, GNLY, SLU7, HSPA12B, CD209, INO80E, ITGA6, RPSA, PDK4, SPON1, PLAT, LBP, PROZ, MDH1, TMEM164, F13B, OR4D5, LRP8, FCER2, CA2, SH3GLB1, NRP1, A1BG, CTTN, BSDC1, GPX8, ENG, PROS1, ARG1, APOE, DNAJB1, SULT1C3, WIF1, IL12RB1, KCNT2, IL6R, ACAD9, CCBE1, HCAR1, CLCN3, OIT3, COL21A1, GPX3, SHROOM4, BDH2, TSKS, MAML3, RETN, TFPI, CAMK2B, LCP1, PDCD6IP, MNMIP1, MAPK11, HSPB3, STAMBP, C8B, POLA2, IL17A, CXCL16, MBL2, IFNG, TNFRSF10D, HABP2, PDZD2, HSPA8, CXCL13, FGD5, CALR, HOOK2, EFNB1, TGFBR2, ACE2, SERPINE1, CADM1, TNNT3, C8A, RXFP1, APCS, TNFRSF9, COG3, ASIC4, CSF1, TNFSF13, PCSK9, TNFRSF11B, PTPRR, DUS2, SLC45A3, CCL2, GAPDH, C18orf63, KDM5C, CDKN1A, RASD2, FBLN1, SNCAIP, CUL7, MAP2K1, OSBP, TIMP2, NRP2, VWF, IL15RA, POSTN, ADA, UBAC1, RBBP8NL, BPGM, CHI3L1, C9, CPE, BST1, F2, DCTN2, DSC3, IGFBP4, HK2, ACOX2, EPB41L2, FGB, ZC3H8, AHSG, COL1A2, IL12A, ATP5F1B, TRIM33, SLFNL1, FLRT1, HSPD1, PDGFB, CST3, TF, TCN1, TPP1, TLN1, KITLG, PCDH12, APOA1, SEZ6L2, IRF2BPL, JPT2, IGFBP6, MYL3, SHBG, CCL7, PES1, STIP1, CACNA1E, MOV10L1, MAPK3, CCL21, PGF, CCR9, ANG, PARK7, IGFBP3, GOLM2, GSTP1, C6, ITGAM, CD109, EIF3B, F11R, F10, CNDP2, IGF1, ARPC2, LEPR, IL13, CD274, DNTTIP2, JAG2, ICAM2, STC1, BCAR3, PTPN11, CD6, USF1, HJV, MMRN2, CYP2B6, PTX3, ANGPTL3, PLPP1, GPT, FGG, CD200, MAPK12, NID2, CD40LG, ETFA, C4BPB, CNTN1, PHC3, S100A9, RHOF, CFP, SORL1, ERP29, UCHL3, E2F7, PTK6, CAMK1, TRH, CLDN8, MMP10, AMIGO2, SIGLEC11, IFT38, IL10RB, IGFBP1, IL27, LAMP1, RSPO3, CAPZA1, INHBC, GAL, SMIM21, GDNF, CD27, NOL9, APOL6, RARRES2, IL1A, SERPINA3, RNF40, ODAD1, PAK3, FAS, NOTCH2, BCL2L1, IL24, C4BPA, AMFR, NTRK3, ALPL, BMPR1A, CP, RASA1, VCAM1, TGFB1, TGFBR3, CDH2, HIVEP1, TNMD, KLKB1, C19orf47, CLU, C2CD3, IL1RAPL2, KRT77, ETHE1, NPY, GRN, LYVE1, TMPRSS15, PRND, PDGFA, MMP13, LCMT1, SERPINA5, SPINT1, APOD, FGF17, IL17RB, PIK3CG, ABL1, KLK5, CXCL9, KDR, CD5L, FERMT3, MTHFD1L, SERPING1, MUC16, CFHR5, F11, IL12B, GSN, IL10, C8G, BLOC1S6, SELL, LSAMP, AFM, EIF5A, SULF1, NRTN, HPX, CCNB1, APOBR, AMBP, EIF4B, ANXA2, EFCAB3, FGF19, CD34, ARID5B, MMP12, NOTCH3, PRKCA, HGFAC, GATA3, DAPK1, ULBP3, COL18A1, ATE1, NNMT, NPPB, STN1, IL2RB, ADM, SF3A3, SRC, HK1, EPB41, MAPKAPK5, CD5, EFEMP2, BCAT1, CD200R1, ITGA3, CSF1R, CALD1, NENF, CKAP2

Column: mmc2.xlsx-Selected_n_734_protein_features-Gene_name
Genes (717): PTPRR, SEC24C, ARSJ, RGN, PIK3CB, HMOX2, DPP9, TPI1, IL12RB1, SERPING1, RXFP1, PLG, GPI, CCR5, TRIM33, FBLN1, RASA1, ETHE1, ITGB3, GC, LIFR, STAMBP, LCP1, CST3, MATN3, BSG, GDF9, SHKBP1, BTC, FLNA, HOXA9, HNRNPA2B1, PGLYRP1, SERPINA10, LTF, C8B, SLC45A3, FGFR1, CTSC, CDKN1A, CLEC11A, ENPP7, BCL6, AQP4, A1BG, SIGLEC11, CXCL8, KCND2, NENF, DLL1, FGD5, GART, LRG1, ADM5, ITGB1BP2, CCL8, CD22, ZNF577, TSC1, CD14, ITGA3, C8A, LYVE1, SELPLG, C5, CAPZB, FSIP1, C6, IL10RA, LCORL, OSM, KLK6, ADA, ARG1, PRSS22, CD209, CRP, AGER, IL24, GFAP, TNFSF13B, MAPKAPK2, NOL9, F9, IL4, CSF1, MUC1, MEOX2, TP73, TGFBR3, SIGLEC1, ENG, CYSLTR2, ANXA2, VWF, FN1, SIRT2, LRP1, GRAP2, HK1, MRC1, IL10, INO80E, ING1, HSPA8, NUDCD3, CLU, GSTO1, APOD, THBS1, CA4, TNFSF13, NEFH, CHI3L1, FOXS1, F11R, C9, CTTN, TFF1, PDZD2, CKAP2, SORL1, ADAM11, NLRP3, TNMD, FGF17, CNTN1, F2R, PROK2, F8, CD40LG, ERCC4, LYSMD2, DSG1, TGFB1, ESM1, TGFBR2, SF3A3, SNX18, SSH1, AKR1A1, MAPK9, BCL2, GAL, NOTCH3, NPPB, APMAP, MMP9, C4A, MCM2, TOLLIP, GSTP1, TCN1, LRP8, PIGF, DUSP3, HGFAC, CCL2, SMIM21, F2, OAS1, BPGM, CSF1R, MAPK11, APOL1, MMP7, FGA, LAMP1, KLK4, LSAMP, HHLA2, TNFRSF9, LTA4H, C4BPA, MDH1B, CXCL13, MMRN2, NTRK3, IL27, PON3, PTX3, PCDH12, PGLYRP2, BCL2L1, TNFRSF10D, IGFBP5, LCAT, CHSY3, LCN2, SPON1, CHL1, PPBP, KLKB1, MACF1, ATE1, TMC1, LILRB4, ACE2, FGL1, PTK6, PI3, HSPA12B, IRF8, KRT77, PIK3CG, HOOK2, ACAN, IL33, OSBP, PGM1, F10, RET, CCL23, KITLG, KRT1, SDAD1, SELP, MMP8, MAPK12, FGG, RASD2, VEGFC, THBS2, FETUB, CCL5, EIF3B, LY86, DCTN2, RNF40, SLU7, TMEM79, MMP13, CTLA4, RHOF, MDH2, INHBC, SPINT2, AIF1, NRTN, BLVRB, CA2, RARRES2, DNAJB1, NOXRED1, C4B, ICAM2, GM2A, HBEGF, HADHB, ITGAM, IL17RB, TNF, GLI1, CLNK, SNCAIP, PROZ, CD5L, BST1, ILF3, GNA12, PES1, ABL1, CD244, IGFBP6, ST13, ANG, AHSG, ESAM, LYPD3, PF4, EFCAB3, AMFR, CALD1, CEBPB, LDLRAD4, SERPINA5, MMP10, TNFSF8, CTF1, SERPINF1, DKK3, IL12A, LYZ, MTHFD1L, KIT, IFNAR1, GP6, PEBP1, BIN2, C3, C1R, PTPN11, CHAT, FGB, RPSA, SLFNL1, AXIN1, EIF5A, VCAM1, NRCAM, LAMC2, TP53, GOT1, E2F7, DDR2, ARPC2, BMPR2, IL12B, SRFBP1, GNLY, CD84, WNK3, MAPK14, PLA2G10, ROPN1L, CAMK2B, IBSP, POSTN, JUN, NRXN1, ARL13A, TFF3, NEFL, ANGPT2, SPARCL1, BPIFA1, USHBP1, HSPD1, F12, FANCD2, REC8, GANAB, GPT, NKD2, CCL15, ULBP3, CP, ETFB, CADM3, PDGFB, ALDH9A1, GAPDH, FLT1, NOTCH2, LEP, TEK, F5, CD163, HRG, EFEMP1, ANK2, FLT4, FGF21, JAK2, F7, DPT, SNCG, C19orf47, MOV10L1, PCDH17, IGF1R, EGF, PDPK1, SPOCK2, KLRK1, OR4D5, CCBE1, LAMA4, CXCL10, ARID5B, UCHL3, CNDP2, RNASE3, WIF1, IGFBP4, IL16, HINT1, CD109, CAST, NUP153, IL1A, CADM1, CLEC3B, SERPINE2, CD6, EPHA1, PGF, SERPINA6, CAT, ZNRF3, CHIT1, IL6R, PHC3, HHIP, SULF1, CFD, IL10RB, FSTL1, C7, IGFBP1, SH2D1A, PCSK9, GAP43, APOE, CNTN5, TNNT3, ARCN1, AKT1, FERMT3, FAM107B, TPP1, FGF9, FCN2, PAK3, S100A12, FLRT1, CDH15, EFEMP2, KDR, LCMT1, C1QA, CCNB1, ECM1, EPB41L2, HSP90AB1, RASGRP2, HPX, ICAM3, CHST8, C8G, CCL28, KLK11, DSC3, HIVEP1, ANGPT1, ATP5F1B, SERPINF2, AGT, PPM1F, FLT3LG, SULT1C3, ACAD9, CNDP1, SELE, THBS4, NHSL2, SPINT1, PAEP, CPNE1, IGF2R, DUS2, NOTCH1, FAS, PRND, ACOX2, PGLS, RELT, MMP14, TNFRSF11B, CD36, C18orf63, GDNF, LTB4R, GCKR, LCT, OIT3, GDF15, SHROOM4, ERBB2, STN1, PGC, DHRS12, SERPINA3, HJV, HIBADH, ANGPTL4, LPA, FCN3, ADGRB3, NTF3, CUL7, CD274, ANO2, IL15RA, IGFBP2, FGFR1OP2, APOA4, NRP1, LBP, IGFBP3, EFNB2, MYCT1, CCL16, ZC3H8, CD38, COL21A1, DAPK2, CERT1, SOD3, PDGFA, ACO1, RBP4, IL6ST, TIMP3, PLPP1, CX3CL1, PDK3, APOM, TSKS, PRKCQ, SELL, MMP1, CCL21, LEPR, RETN, NID2, IL13, MYBL1, TIMP2, GABBR1, CCR10, CCL19, LAYN, MUC16, CAMK1, APOBR, ANGPTL3, APOL6, UBAC1, MYL3, EPHA2, RAN, VEGFA, PSAP, AR, ICAM1, RPS3, TEC, THPO, ERAP1, USF1, CLDN8, TKT, IL2RA, LTBP4, CFI, PDGFRB, CFP, PDK4, GRN, KLK5, ESD, PRL, MRGPRE, NOTCH4, HSD17B6, CXCL16, CDH5, TTLL5, CD200, MAPK3, SERPINA1, ZCCHC3, TF, SLAMF1, CCN6, RNH1, MBL2, IGF2, ALPL, ADAMTS15, TLN1, HABP2, TBK1, MYO3A, NNMT, CCK, GPX3, MIA, TIPIN, AMIGO2, SLC3A2, CEP162, APOA1, ROCK1, C4BPB, CCR9, SLC22A2, ASIC4, KLK3, MPO, LAMA1, AMBP, PLAT, FGFR4, ADGRF5, TNFRSF1B, ITGA5, GHRL, SLC12A3, TSLP, SYNCRIP, FGF23, IPCEF1, ERP29, IRF2BPL, MMP3, CENPE, PARK7, CDT1, FABP1, DCTPP1, CPB2, ACTN1, TNFRSF8, HRNR, BCAR3, HAX1, CPN2, MBD5, ADAM12, CAMKK1, MDM2, IL17A, MYD88, IGFALS, CD200R1, IL6, RPN1, EIF5, SERPINA4, QSOX1, GLIPR2, NID1, COL18A1, SERPIND1, TMPRSS15, HP, HK2, ADAMTS13, FURIN, BSDC1, GSN, PROS1, CENATAC, MYBPC1, MMP12, CASP8AP2, PROC, FABP5, HCAR1, EFNB1, RSPO3, CD34, CRISP3, FGFR3, EHMT2, SEZ6L2, OLR1, HGF, RAB3GAP1, C2, ETFA, TIMELESS, EPB41, STIP1, COL1A2, DAPK1, IL20, CD27, CD80, APCS, PDCD6IP, CTSL, IL7, IL33R, JAML, LACC1, FGF5, SEMA6A, AFM, CXCL9, PIM1, S100A9, DOCK6, S100A6, GMDS, SRC, TGFA, BLOC1S6, F11, IL5, ERBB3, USP26, TNFRSF6B, DLX4, SERPINE1, F13B, HOXD10, FOLR1, MAPKAPK5, EXOC6B, JPT2, FCER2, HAPLN1, APOB, APOH, CNTF, PECAM1, JAG2, STC1, ITGA6, ADAMTS1, PRKCB, GPNMB, GATA3, IL2RB

Column: mmc6.xlsx-Targets_summary-Target
Genes (352): IL27, CHIT1, SLU7, C4BPB, NNMT, PROK2, PDGFB, ARG1, FGFR3, CDH15, MMP3, ZNRF3, FOLR1, PDK4, COL18A1, CDKN1A, HRNR, AR, GDNF, C7, ARSJ, STN1, ITGA6, ACTN1, SEMA6A, PRSS22, TNFRSF8, CFD, KRT1, GPX3, SPOCK2, STAMBP, CSF1R, TP53, CPNE1, RNH1, AMFR, CAMK2B, SEZ6L2, LCORL, HOXD10, ESD, PDZD2, FGD5, NID1, ADAMTS13, MYCT1, PTX3, IL12B, SHKBP1, SLC22A2, KLK5, NEFL, S100A12, PTPN11, ADM5, LCMT1, CLEC11A, MDM2, CD5L, ERAP1, HCAR1, SLC3A2, CD27, TIMELESS, IRF2BPL, NHSL2, PDGFA, FLT1, HMOX2, F11R, MAPK14, LEPR, DAPK2, TNFSF13, CTSL, ICAM3, MDH1B, BCL6, GSN, TIMP3, THBS4, BSDC1, AKR1A1, RPSA, MMP9, LYPD3, ICAM1, TNFRSF11B, AMIGO2, ROPN1L, LEP, NRTN, PTPRR, CXCL13, LSAMP, PECAM1, TIPIN, EHMT2, TFF1, GDF15, TGFBR2, USHBP1, HK2, IGF2, TGFBR3, TNFRSF10D, CA4, ACAN, SERPINE1, MIA, C1R, SPARCL1, QSOX1, SULF1, IL4, CCR10, JAK2, ETFA, KLK4, C8A, MEOX2, LTA4H, APOBR, ULBP3, EGF, SYNCRIP, DNAJB1, CD274, OLR1, ROCK1, CCL23, AIF1, TMPRSS15, STC1, IL20, LAMA1, CCL28, COL21A1, CTF1, TGFA, HSD17B6, BCAR3, NOTCH2, ANG, HP, LYZ, VEGFA, EPB41L2, IL16, OIT3, SMIM21, OSM, PRND, PGLYRP2, MYBPC1, JAG2, SLAMF1, ARID5B, ASIC4, VCAM1, CD244, GC, EFNB2, F7, MMP8, FETUB, TSKS, BST1, HJV, AMBP, CCL8, ITGB3, CCL21, NTF3, PDPK1, CFI, PARK7, PROC, ALPL, CD34, GABBR1, MAPK9, TNF, CEBPB, FSIP1, WIF1, NUDCD3, LRG1, C4BPA, CADM3, GNA12, KIT, FGF17, PGLS, TSC1, CXCL9, PIM1, F10, RETN, EFEMP1, MMP1, CX3CL1, CNTF, SERPINE2, SIGLEC1, CCR9, CTLA4, KITLG, SLC45A3, BTC, MRC1, FGFR1, E2F7, CCL15, ARL13A, ESM1, AKT1, HIBADH, PDGFRB, RGN, CNTN1, F9, TP73, IL10RB, CRISP3, RXFP1, PES1, PIGF, SERPINA6, ERCC4, HOXA9, MATN3, CAPZB, LCN2, NTRK3, ENPP7, LAYN, CD36, HHLA2, PLA2G10, PAK3, ING1, IL17RB, ARPC2, AXIN1, CLDN8, MAPKAPK5, SIGLEC11, TNMD, MRGPRE, FABP5, ENG, FLT3LG, ILF3, THPO, BPGM, PLAT, CCR5, TFF3, FOXS1, EPHA2, ATP5F1B, EPB41, IBSP, HNRNPA2B1, SERPINA1, MMP7, PTK6, TMC1, LCT, ZNF577, ANGPTL4, CASP8AP2, IRF8, DLL1, CSF1, CCL16, CCL19, LPA, KDR, LIFR, RSPO3, PGLYRP1, NRXN1, IL6, GRN, RNASE3, OAS1, HSPA8, FCN3, HBEGF, GAPDH, RAN, ITGAM, ANO2, GPT, ICAM2, DSC3, SERPINA10, FGF5, CAMKK1, IL7, LYVE1, MMP14, KLRK1, AGER, GANAB, IL5, AGT, IL33R, FGFR4, ECM1, WNK3, ADA, ANGPT2, ETHE1, SPON1, TIMP2, JAML, BPIFA1, NEFH, IGF1R, DPT, EPHA1, ETFB, ADAM11, AQP4, PRL, EFNB1, DUSP3, HSPD1, TMEM79, SPINT2, C19orf47, ANXA2, CAMK1, LCAT, GFAP, CST3, GART, LAMP1, SELP, KLK11, RPS3, EIF5A, EFCAB3, NLRP3, CCL2, KLK3, FGF23, IFNAR1

Column: mmc4.xlsx-linear_mixed_effects_models-Gene_name
Genes (93): SEC24C, LEP, MTHFD1L, ADGRF5, C8G, GATA3, HOXA9, SLFNL1, IL27, SERPINA4, SDAD1, APOB, TGFB1, C9, OR4D5, CD14, SLC12A3, ANGPTL3, DAPK1, CSF1, C4BPA, MMRN2, S100A9, FANCD2, GDF9, MAPK3, FGL1, SERPINF2, C4B, RET, TKT, BLVRB, IGFBP2, IL24, CERT1, CUL7, C6, INHBC, C5, MUC16, PDCD6IP, LILRB4, DHRS12, RPN1, TEK, APOE, VWF, CRP, ERBB3, VEGFC, RARRES2, NOTCH4, CD6, C1R, LBP, GPT, ATP5F1B, PCSK9, DDR2, NUP153, ARCN1, SELPLG, CD84, THBS1, THBS4, CENATAC, FABP1, TBK1, TNFSF13B, TNFRSF1B, F7, F2, FGG, SERPINA3, CCK, CNDP1, PIK3CB, C8B, CCL16, KRT77, CKAP2, LRG1, CYSLTR2, KITLG, PGLYRP2, DUS2, PROS1, GAL, C1QA, PLAT, GMDS, SIRT2, PAEP

Column: mmc3.xlsx-Table_S6_Final_PRM_method_detai-Gene; mmc1.docx-6-Gene
Genes (52): ALB, LRG1, APOD, PLG, APOA1, ITIH1, APOA4, F5, GSN, AMBP, IGFALS, HPX, C1S, KRT1, AGT, SERPINC1, F13B, SERPINA6, CLEC3B, F2, SERPINA1, JCHAIN, ECM1, IGF2, IGFBP3, SERPINF2, CD5L, C1QC, RBP4, SERPINA3, C4BPB, PPBP, VTN, PROC, TFRC, CPN2, APOB, THBS1, FLNA, KLKB1, HRG, C8B, AHSG, KNG1, C3, TLN1, CPB2, FGG, PGLYRP2, SERPINA10, APOL1, AFM
